Source: Rummagene, which extracts columns of genes from supplementary tables. Genes are given as human symbols even where the study used another organism, and not in the table's order.

Genes (6): PRDX1 PRDX2 PRDX3 PRDX4 PRDX5 PRDX6
Column: cmar-11-9685.nxml--Unnamed_0
Caption: 2.189 from the ones in the normal specimens in Sorlie’s dataset46 and Richardson’s dataset47 (**Table 2**)  The Significant Changes Of PRDXs Expression In Transcription Level Between Different Types Of Breast Cancer And Normal Tissues (ONCOMINE Database)PRDX1PRDX2PRDX3PRDX4PRDX5PRDX6

Paper: PMC6861534
